Paper: PMC5239539
Gene lists read by software from the paper's tables and supplementary files (Rummagene). Names were converted to human gene symbols, whatever the organism studied; row order is not kept.

Column: oncotarget-07-52115-s011.xlsx-ISGs_NFkB_target_genes-List_of_NFkB_target_genes_adapted_from_http_www_bu_edu_nf-kb_gene-resources_target-genes
Caption: activation has the potential to regulate a plethora of genes including multiple ISGs (see **Supplementary Table 2**)
Genes (51): AQP4 ASS1 B2M CCL19 CCL3 CCL4 CCL5 CCND3 CD274 CD44 CD69 CD80 CD86 CDKN1A CFB CXCL10 CXCL11 CYP27B1 EDN1 G6PC1 GATA3 GBP1 GZMB HLA-B HLA-C HLA-G HPSE ICAM1 IDO1 IFI44L IFNB1 IFNG IL12B IL15 IL1RN IRF4 IRF7 LGALS3 NOD2 NOS2 PRKCD PTAFR RIPK2 SAA1 SERPINE1 SLC16A1 TFEC TNFAIP3 TNFSF10 TNFSF13B VEGFC
